Paper: PMC4843498
Source: Rummagene, which extracts columns of genes from supplementary tables. Genes are given as human symbols even where the study used another organism, and not in the table's order.

Column: v1.xml-TABLE_III-Striatalsubregion
Genes (7): C2 C3 C4A C5 C6 C7 SLC10A4
